Paper: PMC10864054
Gene lists read by software from the paper's tables and supplementary files (Rummagene). Names were converted to human gene symbols, whatever the organism studied; row order is not kept.

Column: 9940182.f1.docx-0-Gene_symbol
Genes (14): BTNL8, CAMK1, CDKN1A, CDKN1C, CYBRD1, DUSP6, GNAZ, H4C8, HOPX, MAP3K7CL, PDE4B, TM9SF4, TREM1, UPB1
